Paper: PMC4737004
Source: Rummagene, which extracts columns of genes from supplementary tables. Genes are given as human symbols even where the study used another organism, and not in the table's order.

Column: OMCL2016-4137908.nxml--Gene_name
Genes (6): CAT, PPIA, SOD1, GSR, GAPDH, SOD2
